Paper: PMC9133982
Source: Rummagene, which extracts columns of genes from supplementary tables. Genes are given as human symbols even where the study used another organism, and not in the table's order.

Column: RA-011-D0RA07971E.nxml--Name
Caption: of transcription (TRIM/TIF1)72 and mediators (TAF1),73 nuclear scaffolding proteins (PB1)74 and the BET family (**Table 1**)  Human BrD-containing Proteins [80] (Including of Isoforms of BRPF1, SMARCA2, SP110, and TRIM33)ASH1LATAD2ATAD2BBAZ1ABAZ1BBAZ2ABAZ2BBPTFBRD1BRD2BRD3BRD4BRD7BRD8BRD9BRDTBRPF1BRPF3BRWD1BRWD3CECR2CREBBPEP300KAT2AKAT2BMLLPB1PHIPSMARCA2SMARCA4SP100SP110SP140SP140LTAF1TAF1LTRIM24TRIM28TRIM33TRIM66ZMYND8ZMYND11
Genes (42): ASH1L, ATAD2, ATAD2B, BAZ1A, BAZ1B, BAZ2A, BAZ2B, BPTF, BRD1, BRD2, BRD3, BRD4, BRD7, BRD8, BRD9, BRDT, BRPF1, BRPF3, BRWD1, BRWD3, CECR2, CREBBP, EP300, KAT2A, KAT2B, KMT2A, PBRM1, PHIP, SMARCA2, SMARCA4, SP100, SP110, SP140, SP140L, TAF1, TAF1L, TRIM24, TRIM28, TRIM33, TRIM66, ZMYND11, ZMYND8
